Source: Rummagene, which extracts columns of genes from supplementary tables. Genes are given as human symbols even where the study used another organism, and not in the table's order.

Genes (12): KCNJ11, SLC47A1, SLC47A2, PPARG, ABCC8, ATM, CYP2C9, SLC22A2, CYP2C8, KCNQ1, TCF7L2, SLC22A1
Column: 40681_2014_Article_8.pdf-1-Gene

Paper: PMC4264975
